Paper: PMC9764559
Gene lists read by software from the paper's tables and supplementary files (Rummagene). Names were converted to human gene symbols, whatever the organism studied; row order is not kept.

Column: 13058_2022_1590_MOESM6_ESM.xls-Limits_of_detection-Unnamed_5; 13058_2022_1590_MOESM5_ESM.docx-1-Unnamed_4
Caption: according to the surgery type (i.e., mastectomy, tumorectomy) or molecular breast cancer subtypes (Table **S6**)  Additional file 6: Table S6 Databases: the dataset with imputation of data according to limit of detection (LOD) as explained in material and methods, the raw dataset (with ND for values below detection limit), the table S2 and a summary of used abbreviations in the dataset
Genes (20): HGF, MMP2, CXCL10, CSF3, CCL22, CXCL8, MMP1, CCL4, FGF2, CCL2, CCL5, IL6, CXCL9, CCL3, CXCL6, CCL8, CSF1, PPBP, MMP9, CXCL5

Column: 13058_2022_1590_MOESM5_ESM.docx-1-
Caption: limits of the analyte. These lower and upper detection limits are reported in Table **S2**  Additional file 5: Table S1 Patients' characteristics according to breast cancer molecular subtypes. Table S2 Luminex and MSD technical thresholds. Table S3 Variability of quantified secretome molecules in breast cancer tumor and juxta-tumor supernatants. Table S4 Secretome comparison of breast tumor and paired juxta-tumor samples. Table S5 Association of clinical parameters and the tumor secretome-based signature
Genes (16): CCL1, IL15, EGF, TPO, KITLG, IL9, CCL17, CCL7, TNFSF10, TSLP, IL10, CXCL12, LIF, CCL20, CSF2, VEGFA

Column: 13058_2022_1590_MOESM5_ESM.docx-2-Unnamed_0
Genes (17): IL10, CXCL12, EGF, CCL20, TPO, CCL17, VEGFA, TNFSF10, CCL7, CCL1, LIF, IL15, CCL4, TSLP, IL9, KITLG, CSF2

Column: 13058_2022_1590_MOESM5_ESM.docx-2-Unnamed_4
Genes (19): CXCL9, HGF, MMP2, CCL5, CXCL5, IL6, CSF1, PPBP, CXCL8, CCL8, MMP9, CCL22, CCL3, CSF3, MMP1, CCL2, CXCL10, CXCL6, FGF2

Column: 13058_2022_1590_MOESM5_ESM.docx-3-
Genes (21): CXCL6, CXCL8, IL6, IL33, EGF, PPBP, CXCL5, CCL7, CCL4, CSF3, LIF, TPO, CCL3, CCL1, IL9, CXCL12, TSLP, CCL5, CCL8, IL21, CCL2

Column: 13058_2022_1590_MOESM5_ESM.docx-3-Unnamed_5
Genes (18): CSF1, VEGFA, HGF, MMP2, MMP9, MMP1, CCL17, CCL22, IL10, CCL20, IL16, IL15, FGF2, CXCL9, TNFSF10, CXCL10, KITLG, CSF2
